Paper: PMC10585045 (part 2 of 2)
Source: Rummagene, which extracts columns of genes from supplementary tables. Genes are given as human symbols even where the study used another organism, and not in the table's order.

Column: Table_3.XLSX-edgeR_TILD_T4-List_of_differentially_expressed_genes_DEGs_identified_by_edgeR_for_TILD_vs_NC_at_T4_FDR_0_1
Caption: of which were identified as differentially expressed with both edgeR and glmmSeq (Table 1; **Supplementary File S3**)  Click here for additional data file
Genes (169): ARSG SGSH RARA RPS12 STRADB DEDD2 CCDC15 ATP6V0B BIN3 PHKA1 ANKIB1 LAMTOR1 NDUFA7 CHAT PFDN2 TCTA IL1RN KHDRBS1 ETV2 WHR1 OAZ2 PDE6G SLCO3A1 TCEAL4 NDUFA2 CCDC12 HEATR1 SPIDR FKBP11 CYP51A1 PNPLA4 COX6B1 ARHGEF3 COX5B RHBDD2 HSD17B12 GNG7 CYFIP2 TRIP12 GPR84 ERAP1 PIP4K2A RPL23A COX14 ARID2 SLC4A11 VTI1B RPL38 GPX2 XPR1 UBQLN1 CLTC PTMS CEBPB ANGPT4 CRYBG1 LUC7L VNN2 COPS9 CKAP5 TPRKB SLC11A1 AHDC1 GMFG NDUFA3 DNAH10 NKRF RNF5 TBC1D4 SLIRP HMGCS1 THEMIS MIB2 SPTBN1 STK11 IGSF6 ZNF276 EZR LPIN3 DDHD1 INPP4B PET100 CHAMP1 IARS1 SCD UQCR10 C5AR1 TTC9C TMED9 PHF10 PCYOX1 TGFA RPS15 CAPRIN1 NFS1 HYPK CEP170 WNT9A PTPN5 PFKFB4 MAP4K5 SYS1 BIRC2 RCBTB1 RNF220 MTLN ACTG1 RPL24 PBXIP1 TMSB10 ITGA1 EPRS1 UBL5 DENND4C NUP133 ACOT12 PRODH NSDHL GFM1 TPP2 SLC28A3 PPT2 TOPBP1 ZSCAN23 ZNF200 TYROBP TAOK1 LST1 SQLE RPL28 RPL21 CTR9 TMEM50A FBXO9 NNT GDI1 ZKSCAN8 ZDHHC18 PPARD NUP205 TBCK KDM4C DYNC2H1 NACA TIMM8B MYLK4 DLAT KRT10 RPS18 PRKCB TNFRSF1A RPS28 PLA2G4F ROMO1 RHEBL1 RPS23 RPLP2 MACROD1 IFRD2 TNFSF14 SEC61G RSPRY1 RD3 PGS1 CHAC2 IPO8 LRBA PPM1M NARS1

Column: Table_3.XLSX-edgeR_TILD_T5-List_of_differentially_expressed_genes_DEGs_identified_by_edgeR_for_TILD_vs_NC_at_T5_FDR_0_1
Caption: of which were identified as differentially expressed with both edgeR and glmmSeq (Table 1; **Supplementary File S3**)  Click here for additional data file
Genes (2402): CEP76 DUS1L PIGK MON2 WWP1 NDUFB2 RDH14 TRMT5 MALT1 PBX2 SDSL CYP1A1 ABHD3 KAT2A DHFR PAG1 PLEKHF2 CCDC50 MUC13 GNPTAB PNKP ERBIN UBTD1 HSPA13 TMEM230 SBDS LGR6 CFL1 USP37 SIRPB2 EMSY SNRPB2 POT1 SLC35F5 RNF141 ETFRF1 SLC41A2 MROH1 SGSH PSME4 ZNF260 COPS4 PLPP1 FER1L5 RO60 CMTR2 PLA2G4F UCHL5 CNOT6 SUCLA2 TMEM161B CARNMT1 EIF3M CILK1 PCF11 MTMR2 MYOF PBXIP1 GPR19 MAPK9 PPWD1 ZNF365 CRABP1 SHOC2 PDLIM7 TYROBP RAB18 SEC63 TP53I11 UBE4A NLRX1 DEDD2 ARHGAP11A EIF2S3 AP4E1 MAIP1 SYMPK SLC71A2 TCP11L1 SHCBP1 LSM3 TMEM67 CDK17 LRRC40 NXPE3 ANGEL2 MOCS1 MAPK6 SERINC5 CSNK1G2 B4GALT1 TAF7 DLAT EIF3K NRG1 ATG16L2 TMEM170A RASA1 CLOCK ZBTB14 EIF3E FAM107A TUBA1A MCM8 LDAH MIER3 UBXN2A SQLE TIGIT BARD1 EGLN1 SLC66A2 TMEM167A PINK1 LUC7L NANOS1 IKBKG GTF2A1 TWF1 TEX9 PNPLA4 PRODH PHLPP2 PHC3 OTUD6B KDM6A ALG10 NFIC BDP1 PDIK1L ESF1 WDR97 PSMA2 PGS1 DNAJC2 MDM2 EIF5 ANKRD13C PBK KANSL1L CD82 FASTKD2 SLC44A1 FSD1L TMOD3 TAF1D ADGRL1 ARHGEF3 G6PD ZNF582 MBLAC2 AAAS PYURF UBR1 YOD1 TUBG1 CYP51A1 AZI2 IL4R SIRT6 NUP54 MDK OCSTAMP TLE6 GMIP CDK7 KNL1 SLC25A14 NUBPL MZT1 ATG4C TRIP11 ZHX1 PDK3 TAOK2 ADIPOR1 SAAL1 TMEM259 YIPF3 SINHCAF SNTB1 VCPKMT PPT2 CHM PCGF5 RNGTT PPM1K FLOT1 COX18 CEBPZ SCARB1 SLC38A2 CRISPLD2 LDB1 ECI1 EIF1AX MFSD1 SHPRH CLIP4 SLC30A5 UBE3A CDS1 SDAD1 BASP1 HERPUD2 SCYL2 DRD5 GTF3C3 INSIG1 MYEF2 RASGRP4 PGAP2 NAP1L5 SMNDC1 SEC61A2 GOPC TSLIG1 DOCK4 RXRB PKN2 PPP1CB SLA SELPLG POLK HECA ARHGEF11 CASP8 THOP1 ZDHHC20 B4GALT5 FAM149B1 CDC73 ZMYM5 PPCDC CIAO2A LACTB DNAJB4 SAXO6 LY75 LRCH3 DAGLA PAXIP1 SETDB2 FMNL1 TRUB1 PDE11A MKLN1 ZNF384 ABI1 DARS1 TSC22D2 USP16 ZNF354A MEPCE JAGN1 CIAO1 TRAPPC2 ELK3 PSMD14 TAF13 CLASP2 ATP6V1C1 SH3BP2 KLHDC3 CCDC43 ZNF699 ZNF614 KHK KAT8 MAP4K3 CEP97 USPL1 MAP3K14 RPL24 EXOSC8 PIK3CD TMEM64 TSEN15 TAF5 KLHL2 SLC11A1 NXF1 STRAP PCM1 ATN1 THUMPD1 MAN1A1 RANBP6 TM4SF5 NDUFC1 PIK3CA UPP1 GZMK GSK3A CENPI PROCA1 ZNF114 CTSS GDI1 CCR5 TBC1D25 IL1RN TCN1 TRIAP1 PSME3 DHX29 ALOX12 YTHDC2 BCLAF1 COQ10B RWDD1 MGAT4A LARP4 ELF2 AARSD1 TBCK PAIP1 LYSET SLC25A51 FAM193B ZRANB2 LCAT WSB1 MRPL50 ZBTB41 HIP1R ZNF280D MIS12 BBS7 TXNDC9 MPDZ MESP1 FABP6 FMO5 TCERG1 USP45 SH2B1 ZNF184 LIN54 PHF6 CYB5R4 TRIM58 TMPO ARL13B HSD17B12 KLHL17 MAGT1 ANKRD52 UBE2E1 ZNF845 ABCA13 PRMT5 RSBN1 ANAPC4 ERI1 XPO6 CLIC2 SDS CEP290 FLOT2 SAG RABEP1 RB1 ORMDL1 ALCAM ZNF567 TNFRSF1A CCDC186 HERC4 GPR141 BOLA2B RTKN2 FAM174A CEP20 RAD21 ACAD11 TIMP1 RCHY1 SLFN11 OPA1 ZBTB38 RBL2 IPO8 NBEAL1 GTF2H3 TMX3 ATG2A IKZF5 NAA35 CD226 MAN1B1 GDAP2 SLC6A8 CRIPT SETBP1 TIGAR SLC12A2 RBM12 KRAS ARFGEF1 CNPY3 NBEA CCNT1 PPM1M KHNYN CMAS TEPSIN KRR1 SCCPDH TMED5 MTRF1L MSH2 HAUS2 DDX20 BOD1L1 FANCL XRN1 RNF40 ZNF605 GPR174 HDLBP FGD4 UBA2 ABCD3 LAPTM5 IGIP LIAS ACSS3 CD84 SMAP2 ADPRM TYW5 GOLM2 ING3 PGAP6 BROX EIF2A CREBZF RABGGTB UBE2B USP1 CCDC91 VDAC3 SMARCC2 PIK3C3 KDSR TLNRD1 AFMID EFCAB7 PRPF38A ZBTB24 SLC28A3 ZNF367 AASDHPPT PPP1R12A RAVER2 BRCA2 PLSCR4 ZMAT3 RHBDL1 TNFRSF10D ZBTB21 NSL1 PTPN2 DBF4 ITFG1 NECAP1 ACAP2 DNAJB14 PRKCA CEP83 RSRC1 DR1 POLDIP3 DAAM1 THOC2 METTL14 MARCHF7 TTC14 SLC17A5 LGALS4 ANKRD46 ZFP92 BLZF1 THEMIS ASIC1 HOMER1 UBA1 SLC3A2 CFAP69 PRNP APOBR GOLGA4 ABHD10 CPSF1 ERCC6L2 BPIFC EID3 SLC67A2 RANGAP1 GCFC2 CDC14A THAP12 TPD52 ZNF711 TMEM156 SLC60A2 MFN1 GALNT3 ZPBP2 SCP2 TBC1D17 PIKFYVE HYCC2 CASD1 ZEB1 RNF111 COL7A1 RNFT1 TRPC1 FAM76A STAM TLN1 CPNE2 CHIC1 ZNF621 MINDY3 ZBTB44 CLCC1 WDR75 BAIAP2 ATP6V0C ZNF674 YPEL5 ZFP30 EID1 COMMD8 ATP9A USP47 EDC4 PPP2R5E TFB2M KYAT3 DSTN ATF1 FBXO34 GNG10 PPP1R10 RAB27A RESF1 C1D EIF2B4 FAM120A BIRC3 HSD17B7 NAB1 FNDC3A GALNT7 CLK1 LTN1 PIK3C2A LASP1 TMEM50B SRSF11 USO1 CDA MORN2 MOB4 BLOC1S4 FGD3 DUS4L CTSF ADO CEP295NL BTBD1 WDR47 CMPK1 TIFA IP6K1 GTF2A2 CHURC1 COL4A3 KDM1B FANCM DNAJC12 FHL3 ANKRA2 ZBTB34 STAM2 RFK NDUFAF7 PDE3B DSCC1 CXCR1 ELMOD2 ZNF394 NUP43 PUF60 PPME1 LIMA1 ICOS CEP170 CAMLG NRM SPIN1 SOX12 RNASEH2B TRMT13 SGK3 SLC46A3 LYPD8 ABCB6 CNR2 XPA ERAP1 UBLCP1 WDR41 CERT1 MTREX PAN3 FRA10AC1 LIPJ CHPT1 NIFK SPAG9 ABHD13 NUDT4 NFYB RAD54B UFL1 TKFC RICTOR MITD1 PCGF2 XKR7 OSBPL8 SYTL2 SRRM5 RAP2C GINM1 AKIRIN1 TMEM220 HSPA14 DHRS11 SEPSECS UCP2 HOOK3 CDADC1 KDELR2 RETREG3 KATNBL1 ARL1 SMARCA5 NIP7 PLEKHJ1 CUTA FAHD1 ARID3A KIAA0513 TBL1XR1 SUZ12 CENPK RHEB ZNRF2 UBE2D3 RRP12 SEMA4A FKBP3 CNBP HOOK1 GPR180 ACOX1 KBTBD3 KHDRBS1 SECISBP2L NMUR1 EHBP1L1 RPF1 MICAL1 MTA2 METTL21A ZMYM1 KIF3A DDOST UGCG SLC35A3 GOSR1 SSR4 TMEM123 FOXO4 ACTL6B DNAJB2 TUBE1 ST3GAL6 CEP120 JAML PRMT9 ENTREP2 SLC35A1 CCP110 CAPNS1 BRIX1 PPARD WDR36 ATP6AP1 UBA5 GABPB2 ANKRD12 TXNDC16 FITM1 ECT2L P4HB CEP57L1 DNM2 TET2 SLF1 MBIP CEP44 RBM10 COPB1 CAB39 SS18 KLHL25 MAPKBP1 ATAD5 HEPH BRMS1L ADD3 SRPRA GSKIP SLC4A7 HDAC5 CCDC97 MTX2 RFXANK RHOT1 GFM1 FBXO33 BPGM RRP15 ANKRD26 CDC50A ZZZ3 USP42 RPS6KA3 RXYLT1 SCAMP2 SKIL RFX3 CD79A TMTC2 GGA1 SBK2 ALG6 FCAR TMF1 PPP1R3B RASGEF1A MMADHC SASS6 AMN1 NAP1L1 ZFYVE16 RFX7 WDR45 ZNF148 RBM7 SMAD5 DTNA ERGIC3 CCT6A ZNF526 SLC1A5 ESM1 GNAI2 PPP4R3B ARFIP2 STARD3NL DNAJC27 GMFB COA6 CFTR KLHL28 PTP4A1 TFAM DDX10 ASF1A EEIG2 BRCC3 NOC2L MIDN MTCH1 ZNF569 NCKIPSD FAM241A PNPLA8 ROCK2 NUP107 INAFM1 EIF5A2 B4GALT6 SCAMP1 SMCHD1 GFOD1 ARRDC5 RPP40 LYPLAL1 MED23 CEP350 CLIC4 SPTBN5 MTX3 DNAJB1 RUFY4 ASXL1 SESN3 PLK4 XPO1 STAB1 CNST PABPN1 BBS10 IQCC BCL6 LIN9 RPLP2 LEPROT TOR1AIP1 ANKH PHAX ZBTB11 SAV1 IL1R2 PIP5K1C OBSL1 HACE1 AP1AR DNTTIP2 JMJD4 TLK1 GPR108 CLN6 RBM15 GOLGA5 GEN1 CHAC2 PSTPIP1 KIF20B COX6B1 EXOC5 ATP11A ABCE1 TRPM7 ZYG11B VAV1 MSTO1 ECT2 CDK5RAP2 MYO10 PGLYRP4 PREPL SCD BET1 CA2 HIBCH PCED1A UBA6 DCLRE1A OOEP BSG DEPDC7 GPRIN3 KCNA3 USP20 NIF3L1 ETNK1 CASP8AP2 MRPL19 VPS36 RPL22L1 NEK4 SAMD10 SOCS3 PTS RFC1 SLC4A11 KDELR1 KLHL7 DXO RSPRY1 ZNF436 BLTP1 SEC22A ASAH1 SPPL2A MCRIP1 UBE2H ARRB2 VEZF1 PYROXD1 SMIM14 ZNF189 OTUB1 SMC3 NECAP2 RPS6KC1 PRDM10 RRN3 IPO13 MTHFD2 GON7 CCAR1 RAN SOCS4 FGR CENPQ CCZ1 NKX3-1 AP1S3 LRR1 TBCEL MYBBP1A QPCTL TMX1 FMR1 RTCA TMEM126A HMGCR FCER1G SLC39A6 TMEM164 CDC7 PRKCSH ZNF529 PDE3A NCOA3 PPAT ZNF81 COX11 DIS3 MAP2K1 LYPD3 MOSPD2 PNISR ODC1 HS3ST3B1 SYBU PEX7 MTM1 WDR44 TBL1X METTL9 KBTBD8 EIF4E RAI14 ZDHHC21 DGKG YAE1 TMCO1 ETAA1 TPI1 VNN2 RASGRP2 CDC40 MYBPH ARSG UPF2 TAGLN2 CEP57 NCLN RNF5 PUM1 ZDHHC17 NOL8 MRPL3 FKBP8 UBXN1 PPP1R35 CDK19 ACSL3 VPS50 CEBPB UBQLN1 ITSN2 CRB3 PPHLN1 GPAT2 APPL1 SLC9A6 RNF41 SRSF10 WWOX PCMTD1 THAP3 ODF2L POLR2M ARAP2 SLU7 VIM TPH1 GIGYF1 STX12 USP14 SLC25A27 DDX21 UBL5 STAU2 RHBDD2 RAB29 ZNF236 MIB2 MAP3K7 GABARAP B3GNT5 SEPTIN7 MINDY2 POLR2F NCDN TRH MBTD1 PRXL2C STK11 FBRS ENPP4 ZNF829 AUP1 R3HDM4 POU4F3 TOM1 PAPSS2 TRMT10A ZFAND2B WRN TOMM70 SEMA7A PCSK7 ZFR NAE1 KIF2A NAMPT ARID4A MTF2 FRMD6 DBNDD1 TMEM126B TMEM68 SLC25A36 COG6 ZFAT MTERF1 NEURL4 MMP13 DHODH TTC13 SHISA7 WEE1 SPRYD7 CCDC88A ATP13A1 PFKFB4 DCAF17 UST PLBD2 HINT3 ATOSA GNPNAT1 PTDSS2 PUS7L MOB1A MACROH2A2 MIX23 ALDH5A1 RAB11FIP2 UTRN BZW1 FNIP1 WDSUB1 MED30 RWDD4 PRPF40A TRAK2 ZDHHC23 TSC2 RIT1 TEX30 TOR1AIP2 ASB3 OCIAD1 GPR84 HEATR5A ADGRG3 NR3C1 ITGB1BP1 GNG7 OBI1 DBR1 ATF7IP2 UVRAG ANLN HHEX MAPK8 ZNF484 TMEM265 CCDC14 SAXO2 DEPDC1 TGM3 TWSG1 ACSL4 SLC2A9 USP8 ZNF181 PIBF1 TM9SF1 ATP2C1 ARMCX3 FBXL3 DHX8 DTX2 UBA52 LRBA SENP7 PPP6R3 HDAC2 SPA17 KAT5 P2RY1 CHST7 LRRC41 CCND3 PIH1D2 ARHGAP45 YEATS4 EEA1 RPE POLR3G MTHFD2L SH2D1B COX16 RAB1B MT-ND6 SLC9A1 RAB39B RCBTB1 MLXIP HAT1 SMPD1 WDR25 ATL2 GABPA KGD4 STIM1 VAMP4 TUBGCP5 GPX3 DNAJA1 NUDT21 PIP4K2A PRPF39 MOCS2 MINDY1 UBE2N GOLT1B APPBP2 POGLUT1 NUP35 SMARCAD1 MINK1 DLG4 NUMA1 NHERF4 NSMCE3 DLST TMEM65 KIR3DL2 ARID4B PI4KA LIG4 LAIR1 MED4 LONRF3 MAP4K5 PSMA3 ZFTRAF1 NAA30 ARHGEF26 ZNF345 SNX16 GLT1D1 FGFR1OP2 ZNF93 TEFM RNASEK RAD17 PARPBP B3GALT2 UBE2R2 WDR81 IDH3G RALGAPA1 RAB12 UBE2D1 ARMC1 WASHC4 MGAM OSBPL1A HELLS USF3 PTPN5 UFM1 LCN8 LNPK DTWD1 METTL5 STRN3 ZCCHC8 KLF3 CDC27 ABRACL TMEM60 SAP30BP KDM5C TAF2 CHORDC1 ATAD1 SCOC PTMS MAP3K1 NCF4 CHAT ROMO1 DENND4C OTUD1 SRP9 DCTN1 PFDN4 GARNL3 OCIAD2 RGP1 GTF2H2 SNAP23 CXXC1 LYST PLEKHA6 ROCK1 GABPB1 ARPP19 LMBRD2 ATP7A VPS26A IMPACT PEX19 KIF18A NFE2L1 IRAK4 YTHDC1 PDK1 RBMS1 STX7 ANXA6 WHR1 ZNF16 H2BC21 GBA2 CRTC2 GMCL1 RIF1 FLVCR1 RLIM SZT2 GPX2 CDK1 GAPDH SNX14 ATG9A ZC2HC1B CCNJL TANC2 MEIS1 C2CD5 NKAPD1 WDR43 DYNLRB2 SNX2 ERP44 RPL18 MMUT TNFAIP8 SYPL1 EPHX1 KRT17 NAA50 DYNC1I2 TDP2 IFRD2 SMG5 TOMM20 ZNF568 TAB1 IDI1 PUM2 RAB1A SAMD4B BAP1 ORC5 ANKIB1 INTS6L POLR2B DUSP19 MBD6 RMND5A USP15 USP38 ALG3 RSL24D1 MED7 DDX3X STAG2 EGLN2 SAMD8 ADAM10 EEF1AKMT2 ATG5 TBC1D10B TTC9C NSUN3 TTYH1 ACTR10 FBXO44 HNRNPLL RRAS2 CAAP1 NPLOC4 UBA3 AP5M1 MPHOSPH6 RASD2 ACTR1A MS4A8 EZH1 CBX3 MTAP CCSER1 CUL5 RUFY2 IL2RG ZC3H15 MSMO1 ZBTB35 TNFSF14 NADK2 EMC2 NUDT15 SREK1 PHKB INTS2 FAM114A2 COMMD10 AGPAT1 ATF2 ITGAV LYSMD2 HSPA4L KRIT1 ZNF432 DNAJC10 PANK3 PPP1R15B ACTR3 RMP64 ACADSB CXCL10 C1GALT1 GCNT2 LSM11 PCNP ZNF200 NMD3 PPP4R2 NXT2 PGGT1B RECQL EDC3 PPP1CC GTF2F1 MYADM SFT2D1 BNIPL PEX13 MRE11 RAX2 ZNF488 TSPAN13 PDS5B NPAT PABIR2 HSDL2 BMF DBT URI1 RARA PLEKHA1 RBBP8 STRN VPS54 STX2 TPRKB CHMP2B COG3 ZXDB PDP1 MRPL44 RHOG PSMD12 SARS2 DDX18 GPAA1 PKM ZNF527 SRBD1 SLFN14 TGFBI HACD4 ERLEC1 GGCT SPAST SRRM2 ERICH1 NR2C1 SNRPE CLN3 TBPL1 RND1 SUMO1 FNTB GATAD1 FRS2 NIT1 TET1 IFT70A MFSD8 AGL SBNO1 RECQL5 SMC6 MMGT1 SUCO NUP37 KCNQ5 SPG7 APOOL YTHDF3 LYRM7 WDR89 MMD PTPN11 ARFGAP2 PRAM1 SGF29 TMEM167B NTNG2 TRA2B DCAF6 TMBIM6 RNF2 DONSON LLPH SH3GLB1 IL20RA TRAT1 PRKAR2B RD3 TBCC RWDD3 GAST SLC28A2 RMI1 ATP11C ZNF729 CEP162 RBM12B ANGPT4 ARID2 ZFP36L2 N4BP2L2 HSD17B8 LEMD3 TSNAX SUPT6H ZNF449 USP35 KLHL15 SMIM30 FAM204A VPS13A MTMR14 CTSH JAK2 SLC25A30 GCLM MAP2K2 TRIQK TGFA IARS1 RSF1 CLPX ITPRIP HYCC1 DLD RAP1A WDR76 ZNF268 ING5 ZC3HAV1L SPTLC1 YARS2 SAP25 SLC71A1 SC5D ZNF592 RAB11A TAF1B CNOT7 WBP4 SURF6 CAMTA2 PAIP2 N4BP2 RASGRP1 TOPBP1 PNPLA6 SNX4 DIPK1A GFM2 TMEM87B EDEM3 ZWILCH RASA2 DNM1L SLC25A16 VPS39 SUSD2 STXBP3 SLC35C1 MTMR6 POLR2C ATP6V1A BET1L TAB3 SF3B1 UBQLN4 MIER1 DNLZ MED25 NAA25 DCAF10 PGAP3 CENPE SCAI CCDC62 METTL18 CHUK ARB2A PLRG1 MED17 TMEM258 PAPOLA NIPA2 GTPBP10 DHX36 SIRT1 CCNG2 CIZ1 PHIP PTPRR CTSA ALKBH8 SELENOF RAP1B RMDN1 RNF122 CLEC1B OCLN PPIL3 FXR1 VRK1 NAA15 LATS1 GSN CLINT1 HAUS3 BAZ1A COPS2 TMED7 TNIP1 NABP1 ARID5B SNX10 TBX19 NBN PLEKHA3 ATAD2B ZC3H12C SLC33A1 PDLIM5 ZNF644 PLA2G4A ABHD2 ADAM19 KBTBD2 ZRANB3 CPOX ZNF280C TMC4 PPM1A TDG NEDD1 AGO3 STX3 GLI1 FBXL17 E2F2 L2HGDH TXNL4A EVI5 HBQ1 HMG20B PLB1 KTN1 UBE2W PTPN22 ZNF146 PLA2G4B ZNF197 FBXO30 CHD9 NOL7 OSBPL7 ASPH CNTLN RAB33B PI4KB STK17B TRAPPC13 SGPP1 HGH1 CETN3 HIGD1A TBC1D4 TBC1D15 STAG1 DPYS NUFIP2 VAT1L SRSF3 SREK1IP1 HPS3 BCL2A1 NDFIP1 CENPH CREB3L1 PTAR1 ZNF583 GPR137 FOXS1 SATB2 SLC5A6 CD74 ZNF461 RNF167 AZIN1 ZSCAN21 GAB2 DNAJC24 DYNLT3 MSANTD4 SRSF2 SMC2 MTSS1 GPANK1 DPF2 ATP5IF1 SPAG7 CMC2 MBNL2 PMVK ETF1 MND1 WDR26 FBXO11 HNRNPDL SUSD1 VMP1 TAF1A ZNF624 HECTD3 S100A9 SSX2IP MED22 INTS11 FBXO28 DDB2 MINPP1 FGF23 COMMD2 TMEM53 PMS1 OXR1 FHIP2A SLC35E3 HAUS1 QKI PJA2 DRAM2 TMEM128 APOL3 USP46 USP33 MED13 DMXL1 TMEM106B CAPN7 ZNF24 CKAP2 CARF RAD1 GPN1 ZUP1 GSTO2 POFUT2 FAM91A1 RNPC3 PPIP5K2 LHFPL5 SLC26A2 MCTS1 AUH DDX52 CAB39L RNF11 LPIN3 SAR1A ZMYM4 TMEM263 ARL5B ACCS PI4K2B RPL23A CDK10 HYPK RBM26 ORC4 RPS6KB1 EVI2A DPH5 HSPB9 CWC22 TAF9 GPATCH2 LINS1 SNX13 OLFM4 SCFD1 LCOR ZNF770 EIF5A POLR2D RNF138 ZCCHC10 TMEM170B RELCH ACBD5 ZNF317 BTAF1 VPS11 POC1B EXOC1 SLC30A9 TMEM127 TFEC ATP6V0B PDS5A MOB1B YJU2B PQBP1 MVD PPFIA1 TASOR PRPF38B GPD2 SELENOI UHMK1 DCUN1D1 ZNF41 HCLS1 PPM1B KREMEN1 CCDC125 KLHL5 ABITRAM PDHX IBTK ZNF385A COPZ1 RBAK SLC61A1 GNPDA2 ZMYM6 FBXO3 PPP2R3C RAPGEF6 SUV39H2 MTHFS ZNF300 PEAK3 DDA1 PGAP1 GPALPP1 DCUN1D5 TTC39B SPNS2 MRPL47 LSM5 SLC36A1 AKAP11 ARF6 SOCS2 ASCL4 AIDA RNF14 MIB1 SP3 VPREB1 CEP192 CCDC73 SAFB2 ZNF596 POLR2E PSMB6 RNF25 UTP15 SLC30A6 SPC25 SHCBP1L ACADM NEK3 STON1 CCNL1 RPL28 PYGO1 APOLD1 PIK3R5 FHIP2B CASK KYNU SNAPC1 ARAP3 TRIM41 SENP6 OSTM1 ACVR1B SLC25A11 ZNF277 CCDC126 XIAP PRORP MARCHF5 RAB6A HR TAF6 STRADB NET1 ERH GLMN ATP5F1E ZNF566 NUDT12 FEM1B GALNT4 PTBP2 SCAF11 DPP8 EXOC6 TSPAN4 NUS1 PPIG ARHGAP22 ZC3H7A CSNK1D YIPF4 RAD50 TTC7A ELOVL5 CNEP1R1 UHRF2 MT-ND4 ERAS SKP2 TAF1 FHOD1 BLTP3B CTXN3 PRMT3 SACM1L FZR1 NMRK1 EIF6 NDUFAF1 TENT2 VMA21 PRDM5 HGS NEDD8 DDHD1 ZBTB1 ORC2 RAB28 ERCC8 PBRM1 TANC1 NIPAL1 PAPOLG ZBED8L NUDCD1 WHRN PWWP2A FAM228B NUP42 PLCD1 TMX4 KIF5B CEPT1 GPBP1 VRK2 ADGRE5 DNAJC28 POLR2K SGTA TNFSF9 REV3L BCAT1 TOP2A NEMF DCLRE1C MOGS TMEM168 SAR1B MYD88 RNF13 NUDC RALY GTF2E1 LACTB2 PSMD3 CAPZA2 AHI1 SRFBP1 GRPEL2 UBR3 AKAP9 TNPO1 CLK4 KCTD3 FECH ACD CAPZA1 EMC10 WDTC1 UBC MDM4 WDR12 SUB1 PSKH1 RAD23B STYX TMEM205 ZCRB1 INTS13 WAPL PAXBP1 ESD LIN7C SMIM15 ZNF502 TCOF1 NHEJ1 CCT6B ZNF445 ESCO2 SEC62 ELP5 RYBP ZNF142 CMIP MECR PRKACB ZNF705A MED21 UBE2V2 OGT MACROD1 SNAP29 TMEM214 OPLAH GNRH2 PDP2 CPNE3 SLC25A46 FPGT CWF19L2 KRCC1 TRAPPC10 SOCS5 RPAP2 CDC37L1 JRKL GSAP CTLA4 RPH3A FBXO45 GDAP1 PRDX3 SEMA3B ZC2HC1A FKBP14 ZNF570 ATP13A3 CD34 FRYL TRIM23 SLC26A6 FBXO31 MCFD2 ITFG2 MRPL1 PGP METTL25 ITGB3BP NUF2 IFT74 MEX3C DYNC2H1 SNX19 IKZF2 PLEKHG3 NAPA RETREG2 UCKL1 DDX46 TRAPPC8 SYNJ2BP OTUD4 SNAPC3 NUDCD2 PKD1 TMTC3 EPB42 CTDSPL2 RBM27 KLF12 SLK CASKIN2 KIDINS220 LBR GSTZ1 NDUFB3 EFR3A LIPT1 PURB PHF2 ATP8A1 BLVRB BCLAF3 HBS1L TP53INP1 FUBP1 EIF2S1 PSIP1 SYDE2 IREB2 RHEBL1 ACTR6 MYO5A ADCK5 HSDL1 ATP2B1 PALS1 MMS22L UQCRB LRRC58 TAB2 NT5C3A EIF2AK1 VPS4A UBE2Q2 PDCD10 PPP1R2 KLK1 NIBAN1 PCGF6 ZBED5 LPAR6 SCLT1 CISD2 PRDX5 PTPRH TFE3 AEBP2 CA11 MAPK1IP1L ISCA2 WIPF1 CD2AP PLAA CDV3 DBNL POLI PPP3CB CRLS1 FAM76B PNRC2 EPC2 ZBTB48 IFT80 TMEM260 ZNF518A CYP4V2 MXD4 TENT4B HIRIP3 RDX TRAPPC6B THAP5 LRRCC1 STMP1 CSPP1 PCIF1 AXDND1 PHOSPHO2 ARHGEF38 LRAT GAB1 AP1S2 METAP2 TGOLN2 CNN2 PCNX3 SUPT5H ERI2 CEP85L FAR1 CTNS RPL38 ZKSCAN8 BMPR1A SLC16A5 PIGF TIPIN INPP5F TLR3 API5 COPE CPSF7 SFR1 MGAT1 U2SURP NALF2 DHX15 PEF1 MRPL40 SEC24A TMEM41B B3GNT2 APOO NFE2L3 TMEM38B ZNF322 CAND1 SCN9A HMMR RNF19A PSMC6 FCN1 DEK RING1 PCMTD2 MRS2 TGFBR1 SF3B6 TERF1 OSCP1 CRK KRTCAP2 MTERF3 PHF14 MFF SP4 LYSMD3 NDUFS6 SYAP1 ZFX FBXO9 RPAP3 TPMT RABL3 TMED9 ADNP2 TMCO6 GLS QSER1 RAD51C ATP11B KLC4 SOD1 CEP55 NFE2 RTF2 PIK3R1 DRC2 LIN52 DUSP11 HNMT SEC23A FIZ1 ZDHHC18 NIN LRIF1 MIS18BP1 ARHGAP12 PRIMPOL CAPG GCSAML NKAP YME1L1 DPY19L1 WDR53 PAWR INSIG2 ATXN3 CPSF2 UBB ERGIC2 FAM13B MYSM1 TMEM135 ANKRD9 SH3YL1 DDHD2 GNA13 TNIP3 MYNN NDUFA3 COASY ANP32E NUP58 ZSWIM8 PARG SLC39A10 TGDS SH3BGRL3 NLGN3 KLF10 MAP4K2 SERINC1 TCF12 CUL2 TCP11 CENPC RRBP1 RPS6KA6 FZD4 PLOD2 RFX2 SMC5 RGS18 IPMK JKAMP FNTA RNF185 HECTD1 AKAP7 CHEK1 MIMS1 LRPPRC GYS1 MTMR11 INTS6 DCSTAMP HSD17B11 APLF AP2M1 SLC6A9 ZMYND11 TAX1BP1 WDR24 HLTF RBM41 FCHSD1 ZFAND6 MED28 ITGA1 DHRS9 MBNL1 CC2D2B DZIP3 COX7B SYS1 WAS ZC3H11A PSMD2 EED NDUFA7 GALNT1 CCNC HGSNAT RHOC UBL3 DGCR6L ULK3 ADGRE3 ADCY7 HNRNPUL1 VPS25 GM2A ATG4A PRELID3B TYW3 REEP3 TXLNG COIL RTN4 GKAP1 BMI1 PMAIP1 CHD1 ANKRD1 CREB1 UBE2D2 CLDN12 PTOV1 MYRF MROH6 ZNF420 POLR2A ZBTB33 ZNF358 NOP2 REEP5 NR1D2 TNS1 FKBP11 CEP135 ANKRD27 ACAA1 HCFC2 VPS13C TRIM33 ABHD17B FSBP SLC2A11 NFIL3 PES1 ATP6AP2 ACACB PPFIA2 NDUFA10 ZNF292 MICU3 NDFIP2 ZNF639 CSTF3 SNIP1 TM9SF3 LCMT2 RSBN1L GORAB TMTC1 SYNCRIP CCNT2 PTAFR TMEM63A KIF11 G6PC3 SEMA3C STK26 AGPAT5 KLHL9 RFX1 WDHD1 MPHOSPH9 STARD3 TCF25 UBE2M ARL5A CD37 CYTH4 LY6G5B OS9 LIMS1 NEK7 HPS5 SSB

Column: Table_3.XLSX-edgeR_TULA_T3-List_of_differentially_expressed_genes_DEGs_identified_by_edgeR_for_TULA_vs_NC_at_T3_FDR_0_1
Caption: of which were identified as differentially expressed with both edgeR and glmmSeq (Table 1; **Supplementary File S3**)  Click here for additional data file
Genes (21): PGAP6 SIGLEC5 CCDC80 WFIKKN1 WDR90 ACTN3 MYOZ1 METTL26 NME4 PGAM2 SNAPC5 IL18RAP RAB11FIP3 FSTL1 PI16 MCRIP2 EMC4 DECR2 CAPN15 ATP2A1 PTX3

Column: Table_3.XLSX-edgeR_TULA_T4-List_of_differentially_expressed_genes_DEGs_identified_by_edgeR_for_TULA_vs_NC_at_T4_FDR_0_1
Caption: of which were identified as differentially expressed with both edgeR and glmmSeq (Table 1; **Supplementary File S3**)  Click here for additional data file
Genes (110): MT-ND1 RPS7 UBA3 KIF20B IFITM5 RXYLT1 INTS8 ZNF2 CYP51A1 MED21 UBE4A MIS12 SERINC1 DAPL1 EIF3M TEFM SERPINB9 SLAMF7 RABL3 GFM2 COX7B NDUFB3 PBXIP1 ALKBH8 CENPE UFC1 GNG11 UQCRC2 GPX2 ERGIC2 TMEM60 ANAPC16 PDCD10 EAF2 ZNF181 CRLS1 ZNF184 CD48 MRPL13 COASY KRT10 CWF19L2 RPL26 HSD17B11 CEP78 MIS18A RPL9 TXNDC9 CENPH ZNF705A CD47 HAT1 DYNC1I2 SKIC8 NEDD1 RWDD1 ABCA13 TMEM156 RPF1 STMP1 HIGD1A SKP1 LSM1 NUF2 POLE2 COG6 MRPS33 IFNG HINT1 PSMA3 SMIM20 CLHC1 ERH ZNF484 SIGLEC5 VAMP7 MT-CO2 POLE4 DNAJC12 SLC30A6 MRPL19 SNRPB2 MICU2 RBM41 RTRAF RPS27A ESD RPA3 ATG10 PLAA PPP2R3C DYNLT2B HNMT ZNF569 RPL4 HSD17B7 ZNF277 LRP11 MRPL1 MTX2 CRIPT RPS3A EIF3E VPS50 CCDC78 ZNF32 ZCCHC10 STARD10 GIMAP7 MMUT

Column: Table_3.XLSX-edgeR_TULA_T5-List_of_differentially_expressed_genes_DEGs_identified_by_edgeR_for_TULA_vs_NC_at_T5_FDR_0_1
Caption: of which were identified as differentially expressed with both edgeR and glmmSeq (Table 1; **Supplementary File S3**)  Click here for additional data file
Genes (224): NR1H3 MED4 CYP51A1 HNMT STX3 MRPL3 ATP13A2 PSMD14 TYW3 MRPS33 USP20 PDCD10 MICU2 P2RY1 ESF1 MMRN2 PPP2R3C ABCA13 MRPL1 GPRIN1 SMC2 KIAA0513 FAM107A RBBP8 MMUT STX2 OPTN UQCRB PSMC2 STARD3NL COG6 DARS1 GPBP1 RHEB SKIC8 EDC3 NEDD1 CCL19 RABGGTB POLE4 PCNX3 FBXO31 VPS50 SLU7 TNIP3 TRIM72 CTSS USP15 MNT LPAR6 MARCHF9 TAF1A EIF3E RSRC1 FAM114A2 FCGR3A SNX14 AZI2 CD48 TMEM156 ULK3 VRK1 SNRPB2 RANBP6 MS4A7 STMP1 DNAJC12 PSMA2 RHBDL1 TXNDC9 NR4A1 NUDCD2 SNX2 ANKRD52 RTCA RAD50 CCNH NAA20 PSKH1 INPPL1 CSNK1G2 KDM4B USP1 IPO13 MAGOH SMC3 RWDD1 FHIP2B AXDND1 ZUP1 FNTA CEP162 MXD4 EMC2 FZR1 ERGIC2 PPWD1 ZNF184 PIBF1 MED21 HACD4 CWF19L2 THUMPD1 MITD1 MRPL19 PYGB LIPT1 SUB1 TSPAN33 GAS7 DNAJC21 PRR33 FXR1 PLA2G4A HAT1 ZNF570 CENPK IER3 HDAC10 ZNF181 LRRCC1 NUMA1 WDR24 SUMO1 CETN3 MTX2 SAXO6 NFE2L1 TOM1 RAB7B ZNF484 TNFSF9 ZNF354A ADGRE5 MFF ZCCHC10 KTN1 ZNF624 MCM8 NFYB PSMC6 PSMA3 RNF13 TECTB PSMA4 TAGLN2 MRPL13 HIC1 STARD10 CENPH TAX1BP1 NUF2 PEX19 NUP37 RPAP3 LRP11 VAMP7 RPF1 ZNF592 OS9 MAP3K14 MICALL1 RPS3A UBA3 SMG5 ALKBH8 RIBC1 HSD17B7 UBE2E1 CEBPZ GNG11 SHCBP1 COMMD10 HIGD1A WDTC1 PLK4 MTRF1L NUDCD1 STXBP3 CMBL CENPE ZNF705A APOOL MYRF MIS12 TXNDC16 TMEM51 TTC7A STBD1 ZC3H15 TSC1 ZNF569 SYCE2 DLEC1 ATP9A RNFT1 CBX3 SNX24 ERH CRLS1 EIF3M MEGF8 HILPDA DCUN1D5 SAMD4B UPB1 SERINC1 ATAD1 BZW1 ASCC1 WDR89 CLHC1 APOBR MTMR11 HSD17B11 GPX2 KIF20B ZNF260 EIF4E BLZF1 MSANTD4 CAPZA1 ZNF277 TAF1D
